Paper: PMC10814247
Source: Rummagene, which extracts columns of genes from supplementary tables. Genes are given as human symbols even where the study used another organism, and not in the table's order.

Column: cancers-16-00469.nxml-Table_4-MonoclonalAntibody
Genes (7): MS4A1, SPN, FCER2, CD200, CD38, CD22, CD5
